Paper: PMC7642595
Source: Rummagene, which extracts columns of genes from supplementary tables. Genes are given as human symbols even where the study used another organism, and not in the table's order.

Column: Table_1.xls-Sheet1-CD83
Caption: The original contributions presented in the study are included in the article/ **Supplementary Materials**  Click here for additional data file
Genes (27): B2M BACH2 BTLA CCL16 CCL17 CCL5 CD1A CD2 CD4 CD40 CD8A CLEC4C CMA1 CXCL10 DDX4 EVI2B GPR146 HLA-E IDO1 IFNG IL12RB2 ITM2C KLRC1 PDCD1 PMCH PRF1 VSIR

Column: Table_1.xls-Sheet1-LAMP3
Caption: The original contributions presented in the study are included in the article/ **Supplementary Materials**  Click here for additional data file
Genes (25): BANK1 CCL22 CD19 CD1E CD226 CD274 CD38 CD58 CD68 CXCL13 CXCR3 GZMA HLA-A HSD17B11 IFIT1 KLRF1 LAG3 LAIR2 MS4A2 PLAT SELP TBX21 TMPRSS6 TPO VSIR

Column: Table_1.xls-Sheet1-CCL1
Caption: The original contributions presented in the study are included in the article/ **Supplementary Materials**  Click here for additional data file
Genes (22): AHR BLK CCND1 CD160 CD209 CD27 CD70 CD8B CLEC5A CTLA4 CTSC CXCR5 GZMB HLA-C IFIT2 KDM6B LGALS9 SMAD2 TAP1 TGFBR2 THEMIS2 TPSAB1

Column: Table_1.xls-Sheet1-Unnamed_5
Caption: The original contributions presented in the study are included in the article/ **Supplementary Materials**  Click here for additional data file
Genes (18): BTLA CCL13 CD244 CD28 CXCL10 CXCL2 CXCR6 CYBB GLYR1 ICOSLG IFIT3 IL3RA LAPTM4B LGMN MEGF9 PDCD1LG2 STAT4 TNFRSF9

Column: Table_1.xls-Sheet1-Unnamed_6
Caption: The original contributions presented in the study are included in the article/ **Supplementary Materials**  Click here for additional data file
Genes (16): CCL14 CD274 CD38 CD40LG CD79A CXCL13 FUCA1 GATA3 HLA-DQB1 ICOS IRF7 MNDA NECTIN3 PLAUR SLAMF1 TFRC

Column: Table_1.xls-Sheet1-Unnamed_7
Caption: The original contributions presented in the study are included in the article/ **Supplementary Materials**  Click here for additional data file
Genes (17): AIM2 CD79B CD80 CTLA4 CXCL9 F5 GPNMB HLA-DQB2 ICOS IL12RB2 IL26 IRF8 ISG20 NLRP12 RNF145 TGFBR3 TNFSF14

Column: Table_1.xls-Sheet1-Unnamed_8
Caption: The original contributions presented in the study are included in the article/ **Supplementary Materials**  Click here for additional data file
Genes (16): FCRL1 GNLY HAVCR2 HLA-DQA2 HS3ST2 IL11RA LILRA4 LTA MMP7 MX1 NETO2 PADI4 PDCD1LG2 SLAMF1 TIGIT TNFSF15

Column: Table_1.xls-Sheet1-Unnamed_9
Caption: The original contributions presented in the study are included in the article/ **Supplementary Materials**  Click here for additional data file
Genes (16): ADAT2 CCL11 CSF2 FCRL3 GZMB HLA-DQA1 ICAM1 KLRD1 LAG3 LGMN MX2 PHEX SELL TIGIT TNFRSF18 TNFSF18

Column: Table_1.xls-Sheet1-Unnamed_10
Caption: The original contributions presented in the study are included in the article/ **Supplementary Materials**  Click here for additional data file
Genes (15): CD70 CHST2 HLA-A HVCN1 IFNG IL4I1 IRF4 LAIR1 MMP9 MX2 PLD4 RSAD2 TNFRSF25 TNFSF4 TRANK1

Column: Table_1.xls-Sheet1-Unnamed_11
Caption: The original contributions presented in the study are included in the article/ **Supplementary Materials**  Click here for additional data file
Genes (14): CTLA4 CXCL9 HLA-DMA IL12A IL33 PRKCQ PTCRA RALGPS2 TIGIT TM4SF19 TNFRSF4 TNFSF10 TNFSF8 TNFSF9

Column: Table_1.xls-Sheet1-Unnamed_12
Caption: The original contributions presented in the study are included in the article/ **Supplementary Materials**  Click here for additional data file
Genes (9): ANXA1 CXCL12 FCRL5 HLA-DOB ICOSLG IL12B NFE2L3 TNFRSF8 TNFSF9

Column: Table_1.xls-Sheet1-Unnamed_13
Caption: The original contributions presented in the study are included in the article/ **Supplementary Materials**  Click here for additional data file
Genes (8): CXCL10 HLA-DRB1 IRF1 KIR3DL1 LIMA1 SIRPG TLR2 TNFRSF9

Column: Table_1.xls-Sheet1-Unnamed_14
Caption: The original contributions presented in the study are included in the article/ **Supplementary Materials**  Click here for additional data file
Genes (8): BMPER CD86 HFE IL1R2 LPXN PLA2G2D PRF1 TNFSF14

Column: Table_1.xls-Sheet1-Unnamed_15
Caption: The original contributions presented in the study are included in the article/ **Supplementary Materials**  Click here for additional data file
Genes (7): BMP8A HLA-B ICOS IL2RG ITGA2 PDCD1 STAT1

Column: Table_1.xls-Sheet1-Unnamed_16
Caption: The original contributions presented in the study are included in the article/ **Supplementary Materials**  Click here for additional data file
Genes (7): CCL5 CXCL11 HLA-DRB5 HSDL2 LAIR1 MX1 TBX21

Column: Table_1.xls-Sheet1-Unnamed_17
Caption: The original contributions presented in the study are included in the article/ **Supplementary Materials**  Click here for additional data file
Genes (6): HLA-DOA HMOX1 HTATIP2 IL21R LCK TNFRSF8

Column: Table_1.xls-Sheet1-Unnamed_18
Caption: The original contributions presented in the study are included in the article/ **Supplementary Materials**  Click here for additional data file
Genes (6): CD276 FKBP1A HLA-DPB1 IL17B TNFSF15 TRAF3IP3

Column: Table_1.xls-Sheet1-Unnamed_19
Caption: The original contributions presented in the study are included in the article/ **Supplementary Materials**  Click here for additional data file
Genes (6): CD86 HLA-DRA TIGIT TIRAP TNFRSF14 TNFRSF9

Column: Table_1.xls-Sheet1-Unnamed_20
Caption: The original contributions presented in the study are included in the article/ **Supplementary Materials**  Click here for additional data file
Genes (5): CCR8 IDO2 IL33 ILF2 MAL

Column: Table_1.xls-Sheet1-Unnamed_21
Caption: The original contributions presented in the study are included in the article/ **Supplementary Materials**  Click here for additional data file
Genes (5): CD276 CX3CR1 LILRB1 LTA PTGES

Column: Table_1.xls-Sheet1-Unnamed_22
Caption: The original contributions presented in the study are included in the article/ **Supplementary Materials**  Click here for additional data file
Genes (6): CCR8 CD40 DOK2 HLA-F SLC35F2 TNFRSF12A

Column: Table_1.xls-Sheet1-Unnamed_23
Caption: The original contributions presented in the study are included in the article/ **Supplementary Materials**  Click here for additional data file
Genes (6): CD6 HLA-G IL21R SCARB1 TNFRSF4 TNFSF12

Column: Table_1.xls-Sheet1-Unnamed_24
Caption: The original contributions presented in the study are included in the article/ **Supplementary Materials**  Click here for additional data file
Genes (6): AHCYL1 CD14 CSF3 HLA-DMB PAG1 TNFSF14

Column: Table_1.xls-Sheet1-Unnamed_25
Caption: The original contributions presented in the study are included in the article/ **Supplementary Materials**  Click here for additional data file
Genes (6): BLNK HHLA2 HLA-DPA1 LAX1 SOCS2 TNFSF4

Column: Table_1.xls-Sheet1-Unnamed_26
Caption: The original contributions presented in the study are included in the article/ **Supplementary Materials**  Click here for additional data file
Genes (5): BMP3 CD244 ETV7 IFIT3 PLEK

Column: Table_1.xls-Sheet1-Unnamed_27
Caption: The original contributions presented in the study are included in the article/ **Supplementary Materials**  Click here for additional data file
Genes (5): BCL2L1 CD274 CX3CL1 PIK3CD RETNLB

Column: Table_1.xls-Sheet1-Unnamed_28
Caption: The original contributions presented in the study are included in the article/ **Supplementary Materials**  Click here for additional data file
Genes (5): BMP5 HAVCR2 IFIT2 RRAGB SLAMF1

Column: Table_1.xls-Sheet1-Unnamed_29
Caption: The original contributions presented in the study are included in the article/ **Supplementary Materials**  Click here for additional data file
Genes (5): ACSL4 CD27 CXCR2 ISG15 XCL1

Column: Table_1.xls-Sheet1-Unnamed_30
Caption: The original contributions presented in the study are included in the article/ **Supplementary Materials**  Click here for additional data file
Genes (5): BTLA CHRNA6 GPR171 OAS2 TNFRSF10D

Column: Table_1.xls-Sheet1-Unnamed_31
Caption: The original contributions presented in the study are included in the article/ **Supplementary Materials**  Click here for additional data file
Genes (5): BATF BMP2 LGALS9 REL XCL2

Column: Table_1.xls-Sheet1-Unnamed_32
Caption: The original contributions presented in the study are included in the article/ **Supplementary Materials**  Click here for additional data file
Genes (5): CXCL14 LAX1 OAS3 TBX21 TMIGD2

Column: Table_1.xls-Sheet1-Unnamed_33
Caption: The original contributions presented in the study are included in the article/ **Supplementary Materials**  Click here for additional data file
Genes (5): ADPRH CCL28 CD2 CD28 CD44

Column: Table_1.xls-Sheet1-Unnamed_34
Caption: The original contributions presented in the study are included in the article/ **Supplementary Materials**  Click here for additional data file
Genes (5): CD48 CD53 CXCL3 PPARG TNFRSF4

Column: Table_1.xls-Sheet1-Unnamed_35
Caption: The original contributions presented in the study are included in the article/ **Supplementary Materials**  Click here for additional data file
Genes (5): ANKRD10 BMP6 BST2 KLHL6 TNFRSF25

Column: Table_1.xls-Sheet1-Unnamed_36
Caption: The original contributions presented in the study are included in the article/ **Supplementary Materials**  Click here for additional data file
Genes (5): CCL21 CD274 CD40LG OAS1 SLAMF6

Column: Table_1.xls-Sheet1-Unnamed_37
Caption: The original contributions presented in the study are included in the article/ **Supplementary Materials**  Click here for additional data file
Genes (5): ADORA2A CASP1 CD40 CXCL9 NOX1

Column: Table_1.xls-Sheet1-Unnamed_38
Caption: The original contributions presented in the study are included in the article/ **Supplementary Materials**  Click here for additional data file
Genes (5): CCL23 LY75 PLA2G2A SIT1 VTCN1

Column: Table_1.xls-Sheet1-Unnamed_39
Caption: The original contributions presented in the study are included in the article/ **Supplementary Materials**  Click here for additional data file
Genes (5): CD160 IFIT1 IL6 NPTN TNFRSF4

Column: Table_1.xls-Sheet1-Unnamed_40
Caption: The original contributions presented in the study are included in the article/ **Supplementary Materials**  Click here for additional data file
Genes (5): CD44 CD79A IFITM3 SSTR3 TNFRSF18

Column: Table_1.xls-Sheet1-Unnamed_41
Caption: The original contributions presented in the study are included in the article/ **Supplementary Materials**  Click here for additional data file
Genes (5): CD247 GRSF1 IL17RD IL1RN TNFSF18
